Paper: PMC7084266
Gene lists read by software from the paper's tables and supplementary files (Rummagene). Names were converted to human gene symbols, whatever the organism studied; row order is not kept.

Column: ijerph-17-01736.nxml--Item
Caption: Assumptions checking was performed prior to the CFA in LISREL. **Table 2**  Descriptive statistics, skewness, and kurtosis for the Malay language version of the Sports Courage Scale (SCS-M) 50 itemsS1S2S3S4S5S6S7S8S9S10S11S12S13S14S15S16S17S18S19S20S21S22S23S24S25
Genes (13): PSMD1 RPS13 RPS15 RPS16 RPS17 RPS18 RPS19 RPS20 RPS21 RPS23 RPS24 RPS25 RPS5
